Source: Rummagene, which extracts columns of genes from supplementary tables. Genes are given as human symbols even where the study used another organism, and not in the table's order.

Genes (7): ITGA5, ITGB6, ITGB8, ITGB1, ITGB3, ITGB5, ITGAV
Column: 13075_2020_Article_2130.nxml--Gene
Caption: 11,600×g at 4 °C. The resulting pellets were rinsed twice with 75% ethanol in H**2**  Primer sequences used in this studyGAPDH*HPRT*TBP*RPS27A*ITGA5ITGAVITGB1ITGB3ITGB5ITGB6ITGB8

Paper: PMC7059334
